Source: Rummagene, which extracts columns of genes from supplementary tables. Genes are given as human symbols even where the study used another organism, and not in the table's order.

Genes (5): F2, F3, F5, F7, F9
Column: jem_20250044_tables1.docx-0-Donor

Paper: PMC12243953
